Paper: PMC10883492
Source: Rummagene, which extracts columns of genes from supplementary tables. Genes are given as human symbols even where the study used another organism, and not in the table's order.

Column: NRR-19-1499.nxml-Table_2-SPG
Genes (25): AP4B1, AP4E1, AP4M1, AP4S1, AP5Z1, ATL1, ATP13A2, CYP7B1, DDHD2, FA2H, KIF1A, KIF1C, KIF5A, NIPA1, PNPLA6, RAB3GAP2, SLC33A1, SPART, SPAST, SPG11, SPG7, UBAP1, VPS37A, WASHC5, ZFYVE26

Column: NRR-19-1499.nxml-Table_2-Genes
Genes (25): AP4B1, AP4E1, AP4M1, AP4S1, AP5Z1, ATL1, CYP7B1, DDHD2, FA2H, KIF1A, KIF1C, NIPA1, PNPLA6, RAB3GAP2, SLC33A1, SPART, SPAST, SPG11, SPG7, TECPR2, UBAP1, VCP, VPS37A, VPS53, ZFYVE26

Column: NRR-19-1499.nxml-Table_2-Proteins
Genes (18): AP4B1, AP4E1, AP4M1, AP4S1, AP5Z1, ATP13A2, DDHD2, KIF1C, KIF5A, NIPA1, PNPLA6, RAB3GAP2, SLC33A1, TECPR2, UBAP1, VCP, VPS37A, VPS53

Column: NRR-19-1499.nxml-Table_3-Abbreviation
Genes (32): ACADM, AFG2B, APOE, ARG1, ATL1, ATM, AUTS2, CTNNB1, DDX3X, F5, FAR1, GCDH, GCH1, GNAO1, HPRT1, ITPR1, KCNQ2, MFF, MTHFR, NSRP1, PCDH12, PDHA1, PDHX, RNASEH2B, SOX10, TNR, TRMT5, TUBB4A, TYW1, UBE3A, ZC4H2, ZDHHC15
